Source: Rummagene, which extracts columns of genes from supplementary tables. Genes are given as human symbols even where the study used another organism, and not in the table's order.

Genes (304): ACAT1, AIRE, AKAP1, ANO9, ARID1A, ARID1B, ARID2, ARID4A, ARID4B, ASH1L, ASXL1, ASXL2, ASXL3, ATAD2, ATAD2B, ATAT1, ATF2, ATRX, BACE2, BAZ1A, BAZ1B, BAZ2A, BAZ2B, BPTF, BRD1, BRD2, BRD3, BRD4, BRD7, BRD8, BRD9, BRDT, BRPF1, BRPF3, BRWD1, BRWD3, CARM1, CBX1, CBX2, CBX3, CBX4, CBX5, CBX6, CBX7, CBX8, CDYL, CDYL2, CECR2, CHD1, CHD1L, CHD2, CHD3, CHD4, CHD5, CHD6, CHD7, CHD8, CHD9, CLOCK, CREBBP, CXXC1, DCC, DIDO1, DNMT3A, DNMT3B, DOT1L, DPF1, DPF2, DPF3, EHMT1, EHMT2, ELP3, EP300, EP400, ERCC6, ESRRB, EZH1, EZH2, FEV, FMR1, FXR1, FXR2, G2E3, GLYR1, GTF3C4, HAT1, HAVCR2, HDAC1, HDAC10, HDAC11, HDAC2, HDAC3, HDAC4, HDAC5, HDAC6, HDAC7, HDAC8, HDAC9, HDGF, HDGFL1, HELLS, HIF1AN, HLTF, HR, HSPBAP1, HTR2C, ING1, ING2, ING3, ING4, ING5, INO80, INTS12, IRX1, JADE1, JADE2, JADE3, JARID2, JMJD1C, JMJD4, JMJD6, JMJD7, JMJD8, KAT2A, KAT2B, KAT5, KAT6A, KAT6B, KAT7, KAT8, KDM1A, KDM1B, KDM2A, KDM2B, KDM3A, KDM3B, KDM4A, KDM4B, KDM4C, KDM4D, KDM5A, KDM5B, KDM5C, KDM5D, KDM6A, KDM6B, KDM7A, KDM8, KMT2A, KMT2B, KMT2C, KMT2D, KMT2E, KMT5B, KMT5C, L3MBTL1, L3MBTL2, L3MBTL3, LAMA1, LBR, MBD5, MBTD1, MECOM, MLLT10, MLLT6, MORF4L1, MPHOSPH8, MSH6, MSL3, MTF2, NAT10, NCOA1, NCOA2, NCOA3, NMU, NSD1, OPN4, PADI4, PBRM1, PDCD1, PHF1, PHF10, PHF12, PHF13, PHF14, PHF19, PHF2, PHF20, PHF20L1, PHF21A, PHF21B, PHF23, PHF3, PHF5A, PHF6, PHF7, PHF8, PHIP, PHRF1, PRDM1, PRDM10, PRDM11, PRDM12, PRDM13, PRDM14, PRDM15, PRDM16, PRDM2, PRDM4, PRDM5, PRDM6, PRDM8, PRDM9, PRMT1, PRMT2, PRMT3, PRMT5, PRMT6, PRMT7, PRMT8, PSIP1, PWWP2B, PYGO1, PYGO2, RAD54L, RAD54L2, RAG2, RAI1, RIOX2, RNF17, RPA3, RPH3A, RSF1, SCMH1, SCML2, SETD1A, SETD1B, SETD2, SETD3, SETD4, SETD5, SETD6, SETD7, SETDB1, SETDB2, SETMAR, SFMBT1, SFMBT2, SHPRH, SIRT1, SIRT2, SIRT3, SIRT4, SIRT5, SIRT6, SIRT7, SMARCA1, SMARCA2, SMARCA4, SMARCAD1, SMARCC1, SMARCC2, SMN1, SMNDC1, SMYD1, SMYD2, SMYD3, SMYD4, SMYD5, SND1, SP100, SP110, SP140, STK31, SUV39H1, SUV39H2, TAF3, TCF19, TCF20, TDRD1, TDRD12, TDRD3, TDRD5, TDRD6, TDRD7, TDRD9, TDRKH, TET1, TET2, TET3, TOX, TRIM24, TRIM28, TRIM33, TRIM66, TTF2, UBR7, UHRF1, UHRF2, UTY, ZCWPW1, ZGPAT, ZMYND11, ZMYND8
Column: NIHMS1880557-supplement-MMC4.xlsx-Table_S3-Table_S3_Raw_results_from_PD1_TIM3_CRISPR_screen_performed_in_mouse_CD8_T_cells; NIHMS1880557-supplement-MMC5.xlsx-Table_S4-Table_S4_Raw_results_from_TIM3_CRISPR_screen_performed_in_mouse_CD8_T_cells; NIHMS1880557-supplement-MMC3.xlsx-Table_S2-Unnamed_2
Caption: the genes whose sgRNAs were enriched or depleted in the PD1+TIM3+ population (Figure 4B; **Table S3**)

Genes (261): ABCG1, ACP5, ACSL4, ACTN4, AFAP1L2, AHI1, AIP, AKAP5, ANKRD10, ANXA5, APOBEC3C, APOBEC3D, APOBEC3F, APOBEC3G, ARHGAP9, ARID5B, ARL3, ARNT, ARPC1B, ASB2, ATP10D, ATP8B4, ATXN1, BATF, BCL2L11, BLOC1S2, BST2, BTG3, CALCOCO2, CALM3, CAMK1, CAPZA2, CASP3, CAT, CBLB, CCDC141, CCL3, CCND2, CD200, CD27, CD2BP2, CD38, CD63, CD7, CD70, CD82, CD84, CHST12, CLNK, CLSTN3, COQ10B, COTL1, CREM, CSF1, CSNK2B, CTLA4, CTNNA1, CTNNB1, CTSB, CTSD, CXCL13, CXCR6, CYBC1, DCAF11, DDX60, DGKH, DRAP1, DUSP4, EID1, ENTPD1, EPSTI1, ETNK1, ETV1, EWSR1, FAM3C, FASLG, FIBP, FKBP1A, FUT8, GABARAPL1, GALM, GALNT2, GAPDH, GATA3, GBP1, GBP2, GBP4, GCNT1, GFOD1, GGA2, GLDC, GMDS, GOLIM4, GPD2, GSTO1, GTF2I, HAVCR2, HLA-DMA, HLA-DRA, HMOX1, HNRNPLL, ICAM3, ICOS, ID2, ID3, IFI16, IFI27L2, IFI35, IFI6, IFNG, IGFLR1, IKZF3, IL21R, IL2RB, INPP5F, IRF2, IRF9, ITGAE, ITM2A, JMJD4, KIF20B, KIR2DL4, KLRC4, KRT86, LAG3, LAT2, LAYN, LDHA, LIMK1, LIMS1, LSM2, LSP1, LY6E, LY6G5B, LYST, MAD2L2, MAP2K3, MAPKAPK3, MAPRE2, MCL1, MIS18BP1, MS4A6A, MTHFD1, MTHFD2, MTREX, MX1, MYO1E, MYO7A, NAB1, NAPA, NASP, NCF4, NDFIP2, NEDD9, NFAT5, NR4A2, NRBP1, NUDT5, OAS3, OASL, OS9, OSBPL3, P2RY10, PAM, PARK7, PARP14, PDCD1, PDE7B, PDLIM7, PELI1, PFKP, PHEX, PHLDA1, PHTF2, PKM, PLPP1, PLSCR1, PMF1, PMF1-BGLAP, PON2, PPM1G, PPM1M, PRDM1, PRDX5, PRKAR1A, PRKCH, PSMA5, PSME2, PSTPIP1, PTGIS, PTMS, PTPN11, PTPN22, PTPN7, RAB27A, RALGDS, RBPJ, RFX5, RGS1, RGS2, RHBDD2, RHOH, RIN3, RNF19A, RNF31, SAMD9L, SAMSN1, SARDH, SCO2, SEL1L3, SEMA4A, SIRPG, SLA, SLC2A8, SLC4A5, SNAP47, SNX17, SNX9, SP140, SPTAN1, SRGAP3, SRGN, SRI, SSH1, STAM, STARD4, STAT3, SUSD6, SYNGR2, TBC1D4, TBK1, TBL1XR1, TET2, TFRC, TIGIT, TNFAIP3, TNFRSF1B, TNFRSF9, TNFSF4, TNS3, TOX, TOX2, TPI1, TRAF5, TRAFD1, TRPS1, TTC24, TTYH3, TYMP, UBASH3B, UBE2L6, VAMP5, VCAM1, VMP1, WARS1, WHRN, YARS1, ZBED2, ZFP36L1, ZMYM5, ZNF79
Column: NIHMS1880557-supplement-MMC2.xlsx-Table_S1-Unnamed_1
Caption: expression with exhaustion and memory signatures derived from single-cell human tumor microenvironment transcriptomic datasets80–84 (**Table S1**)

Genes (688): ABCA2, ABCG1, ABHD17B, ABHD3, ACAT2, ACOT7, ACP5, ACSL1, ACSL4, ACSL5, ACTA2, ACTR3, ADAM19, ADCY3, ADGRE5, ADGRG5, ADIPOR1, ADORA2A, AFAP1L2, AGO2, AHI1, AHSA1, AIP, AK2, AKIRIN2, AKR1B1, ANKRD10, ANP32A, ANXA5, APLP2, APOBEC3C, APOBEC3D, APOBEC3F, APOBEC3G, APOBEC3H, ARAP2, ARF1, ARF6, ARHGAP18, ARL3, ARL6IP1, ARL6IP6, ARNT, ARPP19, ASXL2, ATP10D, ATP1B3, ATP5F1C, ATP5MC3, ATP6V0B, ATP6V0D1, ATP6V1C2, ATP6V1D, ATXN1, AZIN1, B3GNT2, BAK1, BARD1, BATF, BCAP29, BCL2L11, BCL3, BHLHE40, BICDL1, BLOC1S1, BLOC1S2, BLVRA, BSG, BST2, BTG3, BUB1, BUD31, C18orf32, C7orf25, CALCOCO2, CALM3, CAND1, CAPZA1, CARD16, CASP2, CASP3, CASP4, CASP7, CBX3, CCDC12, CCDC141, CCL3, CCL4, CCL4L1, CCND2, CCNT2, CCR1, CCR5, CCT4, CCT8, CD164, CD200R1, CD2BP2, CD38, CD58, CD70, CD74, CD82, CD8A, CD9, CDC5L, CDK2AP2, CDK6, CDKL3, CENPF, CENPK, CENPN, CHCHD2, CHN1, CHORDC1, CHST11, CHST12, CKAP2, CKS2, CLEC2B, CLIC1, CLIC5, CLNK, CLSTN3, CMC2, CMTM6, COG4, COMMD3, COMMD7, COMMD8, COPE, COPZ1, COQ10B, COTL1, COX5A, CPNE7, CRIM1, CRIP1, CRTAM, CSF1, CSGALNACT1, CSNK1G1, CSNK2B, CSRP1, CTLA4, CTNNA1, CTSA, CTSB, CTSC, CTSD, CXCL13, CXCR3, CXCR6, CYP51A1, DAD1, DBI, DCTN2, DDAH2, DDT, DDTL, DERL2, DGUOK, DIAPH1, DNAJB11, DNAJC8, DNAJC9, DNPH1, DRAP1, DTHD1, DTX3L, DUSP10, DUSP16, DUSP4, DYNLL1, ECE1, ECH1, EED, EID1, EIF2AK2, EIF4EBP1, EIF4G3, EIF5, EMC3, EMC7, EPSTI1, ERI1, ERP44, ETNK1, ETV1, EVI2B, EWSR1, EXOSC9, EZH2, F2R, FABP5, FAM53B, FANCI, FANCL, FAR1, FAS, FASLG, FBXO6, FBXO7, FDFT1, FDPS, FIBP, FKBP1A, FLII, FUT5, FUT8, GABARAP, GABARAPL1, GABARAPL2, GALM, GALNT1, GALNT2, GAPDH, GBP1, GBP2, GBP3, GBP4, GBP5, GEM, GET3, GFI1, GGA2, GLIPR2, GMDS, GNAI2, GNAI3, GNG5, GOLIM4, GOLPH3, GPBP1, GPR137B, GPR174, GPR25, GPRIN3, GRSF1, GSTO1, GYG1, GZMA, GZMB, H2AZ1, HADHA, HAT1, HAVCR2, HDLBP, HEG1, HERPUD1, HEXB, HIF1A, HK1, HLA-DMA, HLA-DMB, HLA-DPA1, HLA-DQA1, HLA-DQA2, HLA-DQB1, HLA-DQB2, HLA-DRA, HLA-DRB1, HLA-DRB5, HMGB2, HMGN1, HNRNPLL, HNRNPR, HSD17B10, HSP90B1, HSPA4, HSPB1, HSPE1, ICOS, IDH2, IFI16, IFI27L2, IFI35, IFI6, IFNG, IGF2R, IGFLR1, IKZF3, ILF2, ILF3, ILKAP, INPP5F, INSIG1, INTS6L, IQGAP1, IRAG2, IRF2, IRF9, ISG15, ITGA2, ITGAE, ITM2A, ITM2C, ITPR1, ITPRID2, IVNS1ABP, JAKMIP1, JPT1, KDELR2, KDM5B, KIF20B, KIF21A, KIF3A, KIF5B, KMT2A, KPNA4, KRAS, KRT81, KRT86, LAG3, LAMP2, LAMTOR5, LAP3, LASP1, LBR, LCP1, LCP2, LDLR, LGALS3, LSM2, LSP1, LUC7L2, LY6E, LY6G5B, LYST, MACROH2A1, MAD2L2, MAP1LC3B, MAP1LC3B2, MAP2K3, MAP3K2, MAP4, MAP4K1, MAPRE1, MAST4, MCM3, MCM4, MCM5, MCM6, MCM7, MCOLN2, MCRIP1, MCTP2, MDFIC, MDH2, MED13, MFF, MIS18BP1, MKI67, MOB1A, MPC2, MPHOSPH9, MPST, MRPL39, MRPS16, MRPS6, MT1A, MT2A, MTHFD1, MTHFD2, MX1, MYL12B, MYL6, MYO18A, MYO5B, MYO7A, NAB1, NAMPT, NBL1, NCOR1, NDFIP2, NDUFA9, NDUFB3, NELFCD, NFAT5, NRBP1, NUDC, NUDT21, NUDT5, NUP153, NUSAP1, NUTF2, OAS1, OAS2, OAS3, OASL, OGA, OPTN, OTULIN, PAG1, PAM, PAPOLA, PARK7, PARP1, PARP14, PARP9, PARVG, PBRM1, PCLAF, PCMT1, PCNA, PDCD1, PDE4DIP, PDIA3, PDIA6, PDS5B, PEDS1-UBE2V1, PELI1, PFKL, PFKP, PGK1, PHLDA1, PHPT1, PHTF1, PHTF2, PIK3CG, PIM3, PIN1, PKM, PLAAT3, PLEKHO2, PLIN2, PLSCR1, PMF1, PMF1-BGLAP, POLR2G, POMP, PON2, PPM1G, PPP2CA, PPP2R3C, PPP2R5D, PPP4C, PPP5C, PPT1, PRDM1, PRDX1, PRDX3, PRDX6, PRKAR1A, PRPF40A, PSMA1, PSMA2, PSMA5, PSMA6, PSMA7, PSMB2, PSMB3, PSMB6, PSMB7, PSMB8, PSMB9, PSMC3, PSMC4, PSMD14, PSMD4, PSMD8, PSME2, PSTPIP1, PTCD1, PTMS, PTPN7, PTPRA, PTPRJ, PTTG1, PUF60, QSOX1, QTGAL, R3HDM1, RAB11A, RAB1A, RAB1B, RAB27A, RABAC1, RABGAP1L, RAD21, RALA, RALY, RAN, RANBP1, RASAL3, RBBP4, RBCK1, RBM42, RBM8A, RBPJ, RBX1, RECQL, REEP5, RGS16, RHBDD2, RHOA, RNF115, RNF167, RNF31, RNF7, ROCK1, RPN2, RPS27L, RSRC2, RTN3, RYR2, S100PBP, SAE1, SAMD9, SAMD9L, SAMSN1, SARDH, SCAMP2, SCCPDH, SDF2, SDF2L1, SEC11A, SEC61A2, SEL1L3, SEM1, SEMA4A, SF3B3, SFT2D1, SGK1, SGMS1, SH2D1A, SH3BGRL3, SH3GLB1, SH3KBP1, SHMT2, SIRPG, SIT1, SKA2, SLA, SLBP, SLC1A5, SLC25A3, SLC25A5, SLC27A2, SLC3A2, SLC43A3, SLC4A5, SLC4A7, SLC5A3, SLC6A6, SLC7A5, SLF1, SLFN12L, SLU7, SMARCAD1, SMARCE1, SMC1A, SMC3, SMC4, SMG1, SNAP47, SNRNP40, SNRPG, SNX22, SNX5, SOD1, SOX4, SP100, SP140, SPATA13, SPECC1L, SPEN, SPPL2A, SQLE, SQOR, SRGAP3, SRI, SRRT, SS18, ST3GAL5, ST6GALNAC6, ST8SIA4, STARD7, STAT3, STIP1, STMN1, STMP1, STRAP, STX11, SUB1, SUMO1, SUMO2, SUPT3H, SYCP2L, SYNC, SYNGR2, SYT11, TALDO1, TANK, TBC1D24, TBC1D2B, TBC1D4, TBCD, TBK1, TBL1XR1, TCP1, TESC, TET2, TFRC, TIAM1, TIGIT, TIMMDC1, TLK1, TLR9, TMCO1, TMEM109, TMEM14B, TMEM14C, TMEM165, TMEM50A, TMEM59, TMEM70, TMPO, TMX1, TMX4, TNFRSF18, TNFRSF1B, TNFRSF9, TNFSF10, TNFSF4, TNIP3, TOGARAM2, TOPBP1, TOX, TRAF3, TRAF5, TRAFD1, TRAT1, TRIM13, TRIM21, TRIM22, TRIM59, TRIR, TRPS1, TSPAN14, TSPAN17, TSPAN5, TSPO, TTC24, TTN, TTYH3, TUBA1B, TUBB, TWF2, TXN, TYMP, TYMS, U2AF1, UBE2A, UBE2F, UBE2L6, UBE2V1, UBL7, UBR7, UQCRC1, USB1, USP18, UTS2, VCAM1, VCF1, VCP, VDAC1, VDR, VMP1, VPS26A, VRK2, WARS1, WIPF3, WNK1, WSB1, XAF1, YARS1, YWHAE, YWHAH, ZBED2, ZBP1, ZBTB25, ZEB1, ZMYM5, ZNF267, ZNF410, ZNF683, ZNRF1
Column: NIHMS1880557-supplement-MMC2.xlsx-Table_S1-Unnamed_2
Caption: expression with exhaustion and memory signatures derived from single-cell human tumor microenvironment transcriptomic datasets80–84 (**Table S1**)

Genes (377): ABCA2, ABI3, ABRACL, ACP5, ACTN4, ACTR3, ADCY3, ADGRE5, AGO2, AHR, ALOX5AP, ANAPC11, ANP32A, ANP32E, ANXA5, AP2M1, APOBEC3C, APOBEC3D, APOBEC3F, APOBEC3G, ARF6, ARHGAP9, ARL6IP1, ARNT, ARPC2, ARPC4, ASXL2, ATP10D, ATP1B3, ATP5F1B, ATP5F1C, ATP5MC3, ATP6V1C2, ATP8B4, ATXN1, BBLN, BCL2L11, BHLHE40, BLOC1S1, BST2, C5orf58, C7orf25, CALCOCO2, CALM3, CALR, CAPZA1, CAPZB, CARHSP1, CBLB, CBX3, CCL3, CCND2, CD101, CD164, CD2, CD27, CD2BP2, CD63, CD7, CD82, CD8A, CD96, CDK2AP2, CDK6, CDV3, CENPN, CHST11, CHST12, CLIC1, CLIC3, CLSTN3, CMC2, CMPK2, CMTM6, CNP, COPB1, CORO1A, COTL1, COX5A, COX8A, CRIM1, CSF1, CSGALNACT1, CSNK1G1, CSNK2B, CTLA4, CTSC, CTSD, CXCL13, CXCR6, DDX60, DEF6, DEK, DENND1B, DNPH1, DRAP1, DTX3L, DUSP4, DYNLL1, DYNLRB1, ECE1, EIF2AK2, ENO1, ENTPD1, EPSTI1, ETFB, EWSR1, EZR, FABP5, FASLG, FBXO10, FIBP, FKBP1A, FSCN3, FUT8, GALM, GALNT1, GALNT2, GAPDH, GATC, GBP1, GBP2, GCNT1, GFI1, GGA2, GNG5, GNPTAB, GPANK1, GPI, GPR174, GPR25, GSTO1, GTF2I, GZMA, GZMB, H2AZ1, HAVCR2, HDLBP, HIF1A, HLA-DMA, HLA-DPA1, HLA-DPB1, HLA-DQA1, HLA-DQA2, HLA-DQB1, HLA-DQB2, HLA-DRA, HLA-DRB1, HLA-DRB5, HM13, HMGB2, HMGN1, HMGN2, HNRNPF, HNRNPLL, HNRNPM, HOMER3, HSPA1B, HSPB1, ICOS, ID2, IDH2, IFI16, IFI27L2, IFI35, IFI44, IFI44L, IFI6, IFIT1, IFNG, IGFLR1, IKZF3, IL2RB, IL4R, IQGAP1, IRF7, IRF9, ISG15, ITGAE, ITGB7, ITM2A, IVNS1ABP, KHDRBS1, KIAA1671, KIF5B, KLRC1, KLRC2, KLRC3, KRT81, KRT86, LAG3, LAP3, LASP1, LAYN, LCP2, LDHA, LGALS3, LSP1, LY6E, LY6G5B, LYST, MAD2L2, MAP2K2, MAST4, MCL1, MCM2, MCM5, MFSD6, MGAT1, MRPL51, MT1A, MT2A, MTREX, MX1, MYO1E, MYO7A, NAB1, NAP1L4, NAPA, NASP, NDFIP2, NDUFB11, NDUFB3, NDUFS8, NEDD9, NOP10, NUDT5, OAS1, OAS2, OAS3, OASL, PAG1, PAM, PARK7, PARP10, PARP9, PARVG, PDCD1, PDE4D, PDIA3, PDIA6, PGK1, PHLDA1, PKM, PLAAT3, PLEKHF1, PLPP1, PLSCR1, POLG, POMP, PPP1CA, PPP1CC, PPP5C, PRDX3, PRDX5, PRDX6, PRKAR1A, PRKAR1B, PSMA1, PSMA2, PSMA4, PSMB2, PSMB3, PSMB8, PSMD8, PSME2, PTBP1, PTMS, PTPN22, PTPN6, PTPN7, PTTG1, QSOX1, QTGAL, R3HDM1, RAB1B, RAB27A, RAB3GAP1, RAB5IF, RAC2, RAD9A, RALY, RANBP1, RBBP4, RBPJ, RBX1, RGS1, RGS2, RHOA, RHOC, RIN3, RNF19A, RNF31, RPA3, RSAD2, RTRAF, RUNX2, S100PBP, SAMSN1, SARDH, SCAMP2, SEC61A2, SEL1L3, SEM1, SGMS1, SH2D2A, SH3BGRL3, SIRPG, SIT1, SLA, SLA2, SLC1A5, SLC25A5, SLC38A2, SLC7A5, SLF1, SMC4, SNAP47, SNRPB, SNX14, SNX9, SP140, SRGAP3, SRGN, SRRT, SRSF9, STAT1, STAT3, SUB1, SUMO2, SUPT3H, SURF4, SUSD6, SYNC, SYNGR2, TANK, TBC1D4, TBCD, TBL1XR1, TCIRG1, TFRC, TGIF2-RAB5IF, TIGIT, TLN1, TMPO, TNFRSF18, TNFRSF1B, TNFRSF9, TNFSF10, TNFSF4, TNIP3, TOMM5, TOX, TPI1, TPM4, TRAF5, TSPAN14, TTN, UBASH3B, UBE2A, UBE2D2, UBE2L6, UBR7, UBXN4, USP18, UTS2, VCP, VDAC1, VMP1, VPS26A, WDR1, WNK1, XAF1, YARS1, YWHAE, ZBTB25, ZNF48
Column: NIHMS1880557-supplement-MMC2.xlsx-Table_S1-Unnamed_3
Caption: expression with exhaustion and memory signatures derived from single-cell human tumor microenvironment transcriptomic datasets80–84 (**Table S1**)

Genes (268): ABCA2, ABI3, ACAP1, ACP5, ACTN4, ADGRG1, ADORA2A, AIP, APOBEC3C, APOBEC3D, APOBEC3G, APOL2, APOL6, ARAP2, ARHGAP30, ARHGEF3, ARPC5L, ASXL2, ATP6V0E2, ATXN1, BCAS4, BIN1, BST2, BTN3A3, C12orf75, CALM3, CBLB, CCL3, CCL4, CCL4L1, CCL4L2, CCL5, CCND2, CCR5, CD2, CD247, CD27, CD2BP2, CD38, CD3D, CD3E, CD3G, CD63, CD7, CD84, CD8A, CD8B, CD96, CHST12, CLEC2B, CLSTN3, CMC1, CRTAM, CST7, CTLA4, CTSD, CTSW, CXCL13, CXCR3, CXCR6, CYTH4, DAXX, DDX60, DENND1C, DENND2D, DGKZ, DRAP1, DTHD1, DTX3L, EIF2AK2, ENTPD1, EPSTI1, EVL, F2R, FABP5, FASLG, FCRL3, FUT8, FYN, GALM, GBP1, GBP2, GBP4, GBP5, GIMAP2, GIMAP4, GIMAP5, GIMAP6, GIMAP7, GNLY, GOLIM4, GPR171, GPR174, GPRIN3, GSDMD, GYG1, GZMA, GZMB, GZMH, GZMK, HAPLN3, HAVCR2, HCST, HNRNPLL, HOPX, ID2, IDH2, IFI27L2, IFI35, IFI44L, IFI6, IFITM1, IFNG, IGFLR1, IKZF3, IL2RB, IL32, INPP4B, IPCEF1, IRF2, ISG15, ITGAE, ITGAL, ITGB7, ITM2A, JAKMIP1, JAML, KLRC4, KLRC4-KLRK1, KLRD1, KLRG1, KLRK1, LAG3, LASP1, LAT, LBH, LCK, LCP2, LIME1, LRBA, LSM2, LY6E, LYST, MAP2K2, MAP4K1, MCTP2, MLLT3, MOV10, MPHOSPH9, MRPL10, MUS81, MX1, MYO7A, NAB1, NCOR2, NELFCD, NELL2, NHERF1, NKG7, NLRC3, NUCB2, OAS2, OAS3, OASL, PAG1, PAM, PARP10, PARP9, PATL2, PCED1B, PDCD1, PGGHG, PHF11, PIK3CD, PLAAT4, PLCG1, PON2, PPM1M, PPP1R18, PRDM1, PRF1, PRKCH, PSD4, PSMB10, PSMB8, PSMB9, PSTPIP1, PTPN22, PTPN6, PTPN7, PTPRCAP, PTPRJ, PVRIG, PYHIN1, RAB1B, RAB27A, RAB37, RALGDS, RASAL3, RASGRP1, RASSF1, RBCK1, RGS3, RHOC, RPS6KA1, S100PBP, SAMD3, SAMD9L, SASH3, SBF1, SCML4, SEMA4D, SERPINB1, SH2D1A, SH2D2A, SH2D3C, SHFL, SHISA5, SIRPG, SIT1, SKA2, SKAP1, SLA2, SLAMF6, SLAMF7, SLFN12L, SLFN5, SNAP47, SP140, SPATA13, SPN, SRRT, ST6GALNAC6, STAMBPL1, STAT1, STOM, SYNRG, TAP1, TBC1D10C, TBCD, THEMIS, TIGIT, TMEM140, TNFRSF9, TOX, TPST2, TRAF3IP3, TRAF5, TRAFD1, TRANK1, TRAT1, TRIM59, TRIM69, TRPV2, TSEN54, TTN, UBASH3A, UBE2F, UBE2L6, UBE2V1, UNC13D, VAMP5, VCAM1, XAF1, YARS1, ZAP70, ZBP1, ZBTB38
Column: NIHMS1880557-supplement-MMC2.xlsx-Table_S1-Unnamed_4
Caption: expression with exhaustion and memory signatures derived from single-cell human tumor microenvironment transcriptomic datasets80–84 (**Table S1**)

Genes (52): AAK1, ABLIM1, ATM, CAMK4, CCR7, CD28, CD5, CHMP7, DENND2D, DGKA, DHRS3, EEIG1, EPB41, FLT3LG, FOXP1, GIMAP2, GIMAP5, GIMAP7, GOLGA8A, GOLGA8B, GPR183, ICAM2, IL7R, KLRB1, LEF1, LTB, MCUB, MGAT4A, NELL2, NOL4L, NOSIP, OXNAD1, PASK, PIK3IP1, PLAC8, RAPGEF6, RCAN3, RIPOR2, S1PR1, SATB1, SCML4, SELL, SERINC5, SORL1, TC2N, TCF7, TESPA1, TMEM123, TMEM131L, TMEM63A, TNFRSF25, TTC39C
Column: NIHMS1880557-supplement-MMC2.xlsx-Table_S1-Unnamed_5
Caption: expression with exhaustion and memory signatures derived from single-cell human tumor microenvironment transcriptomic datasets80–84 (**Table S1**)

Paper: PMC10121856
